Paper: PMC11708912
Source: Rummagene, which extracts columns of genes from supplementary tables. Genes are given as human symbols even where the study used another organism, and not in the table's order.

Column: iyae187.nxml-Table_2-Normal_tissue
Genes (35): KLK8, FABP7, G0S2, KRT23, SOSTDC1, SCGB2A1, FOXA1, TMPRSS2, PROM1, VTCN1, TFAP2B, EDN3, TIMP4, NTF4, AGR2, SRARP, GRP, CDH1, COL17A1, PDZK1, MUCL1, PLEKHS1, CLDN8, CDH3, PRR15L, LPL, ELAPOR1, MIA, ROPN1B, ROPN1, AGR3, PCOLCE2, IL6, KRT6B, KRT15

Column: iyae187.nxml-Table_2-Cancer_tissue
Genes (28): KRT6B, LPL, TIMP4, EDN3, CLCA2, FOXA1, SFRP1, KRT23, GRP, OGN, ROPN1, KLK8, AGR3, SOSTDC1, ESR1, PROM1, MUCL1, MIA, NPY1R, CEACAM6, G0S2, COL17A1, ROPN1B, SRARP, PDZK1, PCOLCE2, AGR2, TFAP2B

Column: iyae187.nxml-Table_2-Common
Genes (22): PCOLCE2, GRP, KLK8, PROM1, ROPN1B, PDZK1, MUCL1, SOSTDC1, LPL, EDN3, KRT6B, TIMP4, AGR2, FOXA1, KRT23, ROPN1, MIA, COL17A1, AGR3, G0S2, SRARP, TFAP2B
